Paper: PMC12017221 (part 3 of 4)
Gene lists read by software from the paper's tables and supplementary files (Rummagene). Names were converted to human gene symbols, whatever the organism studied; row order is not kept.

Column: 5566180.f1.pdf-76-IGFALS_1
Genes (77): ANXA2, APOL1, ARG2, ATP13A1, BCAR3, BTNL9, CAPG, CBR3, CCL21, CHAD, CLEC3B, CRP, CRTAM, CTHRC1, CYRIB, DLL1, DLL4, DPEP1, EFNA3, EHD4, EIF2S1, ENPP7, EPHB2, FCN3, FKBP2, GBP1, GCLM, GFRA2, GHR, GM2A, H2BC26, H3C1, HAMP, HOMER2, IL21, IL7, INHBA, INHBB, IRF2, ITPKA, KIAA1549L, LPO, LRIG1, MARCKSL1, MDK, MRPL58, NAGPA, NRCAM, NRXN3, OLA1, PCNA, PDGFD, PLA2G12B, PPT1, PRKCA, PSG5, PSMA5, PTGES2, RAB2A, RECQL, RIGI, RRM2, S100A11, SCO2, SDSL, SERPINB1, SIGIRR, SIRPA, SPINK2, ST3GAL1, ST6GALNAC6, TBXAS1, TMEM132B, TNFRSF1B, TPSB2, TXNDC5, ULK3

Column: 5566180.f1.pdf-77-PLA2G7
Genes (77): ADGRE2, AKR1C4, ANXA4, ARFIP1, BPIFB1, C1QTNF5, CFHR1, CHMP2B, CNN2, CREB3L4, CSMD2, CXCL12, DCTPP1, DECR1, DHX8, DKK4, DSG3, EBI3, ECHS1, EMILIN3, ENGASE, F8, FAH, FBXO3, FCGR2B, FGFBP1, FGFR1, FLRT2, FLT1, GHRL, GMPR, GRAMD1C, GSTT1, HBB, IL22, IL26, KLKB1, KLRG2, LDHB, LEP, LHB, LMAN2L, LRP12, LRRTM4, MAPK9, MFAP5, MFGE8, MPPED2, MPST, MRE11, NAIF1, NCF2, NELL1, NT5DC3, NTF3, PDGFA, PF4V1, PLAU, PLEK, PPA1, PPY, PRSS22, PSMB4, RNASE4, SEMA4B, SOCS3, SPATA9, SPINT2, SPOCK2, STX1A, TLL1, TLN2, TMEM190, TMEM70, TNXB, TRIM3, VPS29

Column: 5566180.f1.pdf-78-ART4_1
Genes (77): ACADSB, ACY1, ADH6, AK1, AMH, APOH, ARFIP2, ARL4D, ASAP2, B4GALT2, BIN1, CD200, CDH7, CFHR2, CNDP1, CNTN2, CSF2RB, CST5, DOC2B, ENDOU, ENTPD5, ESM1, F5, FCN1, FGFBP3, FUT8, GABARAPL2, GALNT13, GALP, GAP43, GDI2, GPC3, GREM1, HAAO, HGD, HMOX1, HTN3, IL1R2, ITPA, JAG1, KCNE5, KLK11, LGALS3, LILRA4, MAP1LC3A, MAP2K6, MAPKAPK2, MAPKAPK5, MASP1, MFNG, MMP13, MTX2, MYG1, NANS, NHEJ1, NPL, NT5C, NT5C2, OGN, PDIA5, PEF1, PLCG2, PLG, PNLIPRP2, PRR16, SAA2, SCARF2, SCGN, SELP, SIGLEC12, SIGLEC5, SLAMF7, SST, TFPI2, TG, TREM1, WFIKKN2

Column: 5566180.f1.pdf-79-OMGP
Genes (43): ADH1A, C7, CDCP1, CRNN, CXCL10, DCXR, DPEP2, ENPP5, FRZB, GGH, GGPS1, GNPTG, GOLM1, HDHD3, IGFBP6, IL22RA2, ITIH5, LARGE1, LGR5, LRP8, LSAMP, MAGI2, MANBA, MAP3K3, MATN3, MFAP4, MRS2, MXRA7, NRP1, NT5M, PA2G4, PCSK9, PGP, PRG4, PTN, S100A7, SAXO6, SECTM1, SPART, SVIP, TLR2, VBP1, VOPP1

Column: 5566180.f1.pdf-79-OMG
Genes (76): ABHD10, ACAA1, ADH1A, AGRP, APOL1, C7, CA1, CDCP1, CHST11, CLPS, CRAT, CRNN, CST7, CXCL10, CXCL6, DCXR, DEFB108B, DNAJC18, DPEP2, ENPP5, FAM20B, FRZB, GCG, GGH, GGPS1, GNPTG, GOLM1, GPD1, HDHD3, HP, IGFBP6, IL1R1, IL22RA2, ITGA2, ITIH5, LARGE1, LGR5, LILRA2, LILRB5, LRP8, LSAMP, LTB4R, MAGI2, MANBA, MAP3K3, MATN3, MFAP4, MLN, MXRA7, NAPG, NRP1, NT5M, PA2G4, PACSIN1, PCSK9, PGP, PIK3CG, PLEKHA7, PRDX3, PTN, RNASET2, RTN4R, S100A7, SAXO6, SCGB3A1, SECTM1, SERPINB13, SLC6A16, SPART, SVIP, TLR2, TNFRSF1A, VBP1, VIT, VOPP1, ZFYVE27

Column: 5566180.f1.pdf-80-CCL11
Genes (77): ACAT2, ACP6, ACTN2, ADGRE5, AHSG, AKR1D1, ANGPTL1, ANXA2, APOC3, BET1L, BMP4, C5orf63, CD14, CEMIP2, CHST9, CLN5, CMBL, COL6A3, CXCL5, DCTD, DEF6, DEFB104A, DPP7, ECM1, EGF, ENG, FAM3B, FASLG, FCER2, FGF2, FOLR2, GCKR, GRN, HGF, HPGDS, HSPB1, IAPP, IL18R1, KIF3A, KIT, LGMN, MAPK3, MEMO1, NETO1, NGFR, OSMR, PCSK1N, PKP2, PLXNA1, PNLIP, POFUT1, PPARA, PPIC, RBM17, RIPK2, SAT2, SCT, SCUBE1, SFTPD, SH3BP2, SHH, SMAP1, SMPD1, SOST, SPON2, SSU72, STIM1, TAPBPL, TGM2, THBS2, TMEM132C, TNFRSF10D, TNFSF13B, TPPP2, TXNL4B, USP25, ZPBP2

Column: 5566180.f1.pdf-81-GAS6
Genes (77): AKR1B1, ALDH1A1, ALDOB, ANGPT1, APEX1, B2M, BID, BLVRB, BPI, BRICD5, BTNL8, C1RL, CA8, CASP3, CCL15, CD36, CD46, CNPY3, CNTN5, CPT1B, CX3CL1, DAPP1, DNER, DPT, EHBP1, ENPP6, FBLN5, FGG, FSTL4, FTL, GBP2, GPCPD1, GXYLT1, HNF4A, HNRNPAB, HS6ST3, IDUA, IL7R, IRF3, KDR, LEMD1, LGALS3BP, LRRC4B, MAN1A2, MICOS10, MLF1, MYL7, NAGLU, NCAN, NEFL, NEO1, NID2, NLGN2, NPTN, PHEX, PHPT1, PKM, PSAT1, RAB1A, RAG1, RCAN1, REN, RNASE2, RNASE6, SERPING1, STAMBPL1, SUMO3, TEK, TGFB2, THBS3, TIMP3, TNFSF15, VEGFC, VWF, WBP2, WFDC1, ZG16B

Column: 5566180.f1.pdf-82-DB113
Genes (40): ARL11, ATP5PF, BAG5, BAGE3, BOC, CALCB, CD248, CD5L, CENPV, CLIC2, CLSTN2, COCH, CRLF1, EFEMP1, ERCC1, FGL1, GPT, HRG, LOXL3, LRRC4C, MMP9, MRC2, MUSK, NADK, NPTX2, PARK7, PCSK7, PDE4A, PDXK, PIGR, PLA2R1, PLTP, PTPRJ, PXDN, SHBG, SLAMF8, SRA1, STX8, TBCE, TEC

Column: 5566180.f1.pdf-82-DEFB113
Genes (76): A4GNT, APOA2, ARL11, ATP5PF, BAG5, BAGE3, BMP7, BOC, C1orf210, C1orf226, CALCB, CAMP, CAPNS1, CCDC50, CCN4, CD248, CD5L, CENPV, CLIC2, CLSTN2, COCH, CRLF1, CRYBB1, CYB5A, EBAG9, EFEMP1, EIF1AD, EMC4, ERCC1, FAS, FGL1, FH, GABBR2, GLO1, GNPDA1, GPT, GSTO1, HRG, IL19, IL2RA, ITIH2, LOXL3, LRRC4C, LTF, MMP9, MRC2, MUSK, NADK, NPPB, NPTX2, NT5C3A, PARK7, PCSK7, PDE4A, PDXK, PIGR, PLA2R1, PLTP, PSMD7, PTPN9, PTPRJ, PXDN, SAA4, SERPINA1, SHBG, SLAMF1, SLAMF8, SPA17, SRA1, STX8, SULT1A3, TBCE, TEC, THBS1, TPM4, UBB

Column: 5566180.f1.pdf-83-GSTT2
Genes (43): ACOT8, ADPGK, ATF6, ATXN3, C3, CELA2A, CILP2, COL11A2, CREG1, DDOST, DNPH1, DSCAM, EDAR, EDIL3, ESAM, FCMR, FCN2, FGF22, GIP, GNMT, GRID2, IFNLR1, IL17B, JPT1, KYNU, LRP10, MICA, MMP2, MTHFSD, MZF1, NAAA, NAT14, NMRK1, NTNG1, PDCD1LG2, PLCG1, PTH, REG3G, RTP4, S100A12, SELENOM, VAV1, XPNPEP1

Column: 5566180.f1.pdf-83-GSTT2B
Genes (76): ABRAXAS2, ACOT8, ADPGK, AGFG1, APOBEC3G, ARB2A, ATF6, ATRN, ATXN3, B2M, C3, CACNB4, CD58, CDKN2D, CELA2A, CFHR5, CILP2, CNN1, COL11A2, CREG1, CROT, CSF3, CST2, DDOST, DNPH1, DSCAM, EDAR, EDIL3, EPB41, ESAM, EXOSC3, FBP2, FCMR, FCN2, FGF22, GIP, GNMT, GRID2, ICAM1, IFNLR1, IL16, IL17B, INPP5B, JPT1, KL, KNG1, KYNU, LRP10, MAP2K4, MDH1, MICA, MMP2, MRPL21, MTHFSD, MZF1, NAAA, NAT14, NID1, NMRK1, NT5E, NTNG1, PCBD1, PDCD1LG2, PLCG1, PSMB9, PTH, REG3G, RTP4, S100A12, SDF2L1, SELENOM, SORD, TFRC, TICAM2, VAV1, XPNPEP1

Column: 5566180.f1.pdf-84-SPATA20
Genes (77): ABO, ACBD6, ACP1, ADAM22, AGR3, AKT2, ALDH3A1, ALOX15B, APOA5, ART3, AXIN2, BPGM, C1S, CD59, CETN3, CKS1B, CNTN1, CPZ, CRISP2, CRTAC1, DEFB112, DTD1, EPHB4, ESD, F11, FAM163B, FETUB, FMOD, FOXRED1, GPC5, GZMM, HABP4, HAGH, HTATIP2, HYAL1, IGFBP4, IGLL1, ISOC1, L1CAM, LAMTOR2, LAP3, LHCGR, MGAT4B, MMP12, NBR1, NCMAP, OLFM2, PENK, PGLYRP1, PGRMC1, PLAUR, PNLIPRP1, PROC, PROK2, PSG3, RAB22A, RBP7, RFK, RNPEP, RPS27A, SEMG1, SERPINF2, SLC16A3, SLC22A16, SMOC2, SPARCL1, SPINT3, SPTLC1, TCL1A, TFPI, TMEM132D, TNFAIP3, TNFAIP8, TNFSF8, TP53, UGDH, UNC5B

Column: 5566180.f1.pdf-85-CNTNAP2
Genes (76): A1BG, ADAM9, ADAMTSL1, ANGPTL4, ANTXR2, ANXA1, ASF1A, ATP1B2, BPHL, C5, CA11, CCL23, CCL24, CHKB, COPS7B, CPQ, CRH, CRYZ, CSRP2, CTSA, CXCL16, CYTL1, DNAJB1, DNAJB6, ELMO1, ETFA, F7, FAM20A, FCGR2A, FIBP, FIS1, FOXO3, GDF15, GP1BA, GPC6, GSN, GSTA1, H2BC21, HP, IL25, ISG15, ITIH3, IVD, LRRC15, MANSC4, MAPK12, MATN4, MMP7, MRC1, MYZAP, NPTX1, PCDHA4, PCSK2, PDE5A, PLEKHA1, PMEL, PTGR3, QPCT, RAB6B, RACGAP1, RALA, ROR1, RPIA, SEMA4D, SERPINB4, SEZ6L, SH3BGRL3, SHANK3, SPOCK3, SRGN, ST3GAL6, TF, TMEM106A, TMEM132C, UBE2C, XXYLT1

Column: 5566180.f1.pdf-86-NAALAD2
Genes (76): ACYP2, ADSS1, AGO1, ALAD, ALDOC, AMY2B, APOC1, APRT, ARL3, ATAD1, BDNF, BMP6, C1QTNF3, C2, CCK, CCL7, CCNH, CD300C, CHST4, CRELD1, CRYGD, CXCL12, DKKL1, DLG3, DLX4, DNAJC17, ECH1, FAM3D, FCGR3B, FOXM1, GCA, GLIPR2, GOLM1, GSS, HAPLN1, HNRNPH1, IFNAR1, IGSF3, ILK, KNG1, LAP3, LILRA3, LILRB4, LMAN2, MAGEA8, MAN1C1, MFAP2, MREG, NBL1, NPW, NRG1, NT5C3B, PCDHGA1, PCDHGB1, PDGFRL, PDLIM1, POLD4, PRTN3, PTGDS, PZP, RAB31, RCN1, RELL1, RGS18, RTN4IP1, SDCBP2, SEMA3C, SEPTIN11, SLITRK3, ST8SIA4, SULT1B1, TNFRSF11B, TRDMT1, VPS25, WIF1, XDH

Column: 5566180.f1.pdf-87-ARSA
Genes (76): ACAT1, ADH5, AGR2, ANXA7, AOC1, BTC, C6, CELA1, CLEC12A, COMMD7, CTSB, CTSZ, DEFA5, DNAJB9, DUSP28, FAM177A1, FBLN1, FCRL3, FOLR3, FUT5, GFUS, GZMK, HDHD2, HERC5, HPSE, ICOSLG, IDI1, IGF1R, KLB, KLK8, LECT2, LGALS9, LGALSL, LILRB3, LUM, MAPK8, MATN2, MIF, MPZ, MTHFS, NEGR1, NPS, NTM, PCDH10, PCYOX1L, PDCD5, PDHX, PIANP, PILRA, PMVK, QPCTL, RAB21, ROBO1, RPS6KB1, SEMA3E, SEMA3G, SERPINF1, SERPINH1, SHMT1, SMOC1, SNX4, SPINK7, ST13, TAGLN2, TBPL1, TDO2, TFF2, TNC, TNFSF12, TP53I3, TPST2, UMOD, UNC5D, UXS1, VAT1, WNK3

Column: 5566180.f1.pdf-88-ACE_1
Genes (77): ACBD6, AIF1L, AP1G2, AP2A2, ATP1B1, B3GLCT, C1QC, CAMK2D, CAT, CBR1, CCDC134, CD177, CD274, CD3E, CKMT1A, CNRIP1, COL13A1, COMMD9, CP, CST4, CST6, CSTL1, CTSV, DCTN6, DDAH1, DIABLO, DLK1, DYNLT3, EEF2K, ELANE, ENTPD6, ERAP2, ERLEC1, FABP3, FCRL1, GOT1, HDGFL3, HEBP1, HNRNPDL, HSP90B1, LMAN2, LRPAP1, LZIC, MGAT4C, MIA, MINPP1, MSR1, MTHFD1, MVD, NXPH2, OTC, PAPPA, PCDH9, PCYOX1, POMC, PPCS, PRDX1, PRSS2, PSD2, RBP4, SARS2, SELPLG, SIGLEC12, SLIT2, STC1, STMN3, SUB1, SWAP70, TAPBP, TCP11, TNFAIP6, TNFRSF17, TNFRSF21, UBE2F, UGT1A1, USP15, VAMP7

Column: 5566180.f1.pdf-89-H1-10
Genes (77): ADAM32, AGRN, AMBP, APCS, ASAH2, ASCC1, ASRGL1, BST1, C14orf93, CA3, CAMP, CASS4, CCL25, CCL28, CCL3, CD14, CDSN, CHI3L2, CHRDL2, CLEC1B, CLEC4G, CRADD, CTRB1, CTSE, DRGX, FABP1, FER, FN1, GFRAL, GPC1, GZMB, HAVCR2, IGF1, IGFBP2, IHH, INSL5, KAZALD1, LBP, LGALS2, LRP4, MAN2B2, MAX, MYOM2, NDUFS4, NTN1, NUDT1, NXPH1, PCSK1, PDGFRA, PPP2R5A, PRND, PTEN, PYGL, QSOX2, RBL2, REG1A, REG1B, REG4, RET, RPN1, RSPO1, SCARF1, SERPINA3, SERPINA9, SERPINE2, SIGLEC9, SIRPB1, SPINT1, SPON1, STX7, TAC1, TGM3, TNFRSF19, TPMT, TREML1, VEGFA, VWA1

Column: 5566180.f1.pdf-90-PIR_1
Genes (77): ACOT13, ARHGAP45, ARHGEF10, B4GALT6, BCAM, BOLA3, BTD, C4BPA, C8G, CADM1, CAPN2, CBLN1, CDH15, CES1, CLSTN1, CPA4, CPNE1, CTNNB1, CTSH, CXCL1, DCUN1D3, DNAJC30, EPHA10, EPHA2, FADD, FAHD1, FAIM, FCRL4, FUT3, GSN, GSTZ1, HGFAC, HRC, IL36A, IL3RA, IRAK4, KIN, KIRREL2, LDHA, LEAP2, LRIG3, MCF2L, METAP1, METTL24, MMP16, MSMP, MXRA8, NRP2, NRXN1, NTM, NUDT5, PCLAF, PEBP1, PIP4K2A, PLOD3, PMM2, POLI, PRKCSH, PRPSAP1, PTPN4, QDPR, RALB, RBP5, RHOC, RMDN1, RNGTT, RPE, S100A16, SH3GLB2, SIRPG, SLITRK1, SNAP29, SNUPN, SRSF6, THG1L, TIMP2, UNC5C

Column: 5566180.f1.pdf-91-THBS4
Genes (77): ADAMTSL2, ADH7, ADIPOQ, AGT, ALDH6A1, ALPL, APOL3, APOM, ARL5B, ARPC1B, ASPRV1, C14orf180, CBLN4, CCL16, CCL8, CDH5, CFHR4, CGREF1, CHL1, CKMT2, CLEC2A, CNTN4, COL15A1, CR2, CRIP1, CTSD, DAP, DECR2, DUT, ENTPD1, F13B, FKBP4, FKBP7, FLRT3, FSTL1, GZMA, HMGCS2, HOMER1, HS3ST3A1, HS3ST4, HSPG2, ICAM5, IDO1, IGF2R, IGFBP1, IL12RB1, IL20RA, IL5RA, ITCH, KIR2DS2, LCP1, LTBP4, MPO, NIT2, NTRK2, OLFML3, OXT, PDRG1, PEAR1, PIP, PLXDC1, PPP1R1A, RARRES1, RGMA, SAR1A, SCARA5, SEMA6A, SLPI, STAP1, STAT6, SVEP1, TAFA5, TESC, TLE5, TLR1, UBLCP1, UST

Column: 5566180.f1.pdf-92-KS6A1
Genes (40): ACP5, APLP2, ARSB, ASIP, BMPER, BUB1, CD109, CD160, DEFB4A, DHX58, ERBB3, FAM3B, HK2, ICAM4, IL36R, IL6R, IRAG1, KLC1, MBD1, MGP, MUC16, NEK7, NSF, OLFM1, PCNP, PDE5A, PKDCC, PLD3, PNKP, POMGNT2, PRSS3, PTK7, ROBO2, SIRT2, SNPH, SPINK1, SPINK5, STAT3, STMN2, TWSG1

Column: 5566180.f1.pdf-92-RPS6KA1
Genes (76): ACP5, ADH1C, AMIGO2, ANGPT2, APLP1, APLP2, ARSB, ASIP, B3GNT8, BMPER, BUB1, CALCOCO2, CD109, CD160, CD163, CD300A, CHST15, CMPK1, COLGALT1, CPOX, CTSO, CYB5R2, DEFB4A, DHX58, EFNA5, EGFLAM, EPHA5, ERBB3, FAM3B, FKBP14, FN1, GSTM1, HK2, HS6ST1, HTN1, ICAM4, IL1RN, IL36R, IRAG1, KLC1, LILRA5, MBD1, MGP, MUC16, NEK7, NOTCH3, NSF, OLFM1, PCNP, PCOLCE2, PDE5A, PDLIM4, PGD, PKDCC, PLAT, PLD3, PNKP, POMGNT2, PRSS3, PRSS57, PTK7, ROBO2, SERPINB8, SH3BGRL2, SIRT2, SNPH, SPINK1, SPINK4, SPINK5, STAT3, STMN2, TCN1, TIRAP, TREML2, TST, TWSG1

Column: 5566180.f1.pdf-93-TIGIT_1
Genes (77): A2M, ADAMTS13, ADK, AGER, AKR7A2, AMY2A, ANK2, ANXA11, ARAF, BCAR3, BMP1, CD86, CDH17, CDON, CFL2, CHGB, CINP, CLEC11A, CLMP, COMT, CRIPTO, CTSS, CXCL11, DEFB108B, DKK2, DNAJB4, DTYMK, EHBP1, FCRL6, FCRLB, FOLH1, FTMT, GATM, GLB1, HOPX, HSPB1, HSPB6, HTATIP2, IBSP, IFI16, IFNGR1, IL11RA, IMPDH1, INHBA, IRF2, ITLN1, KERA, KIFBP, LCT, LILRA5, LIMA1, LINGO1, LPO, MAP2K1, MX1, MYL3, NPNT, NQO2, POR, PTH2, PTPRU, RAD51, S100A6, SCN2B, SDCBP, SFRP4, SLIT3, SMURF1, SNX1, SOD2, SPOCK2, SPRN, SRL, TESC, TGFBR3, TXNDC5, UCN3

Column: 5566180.f1.pdf-94-HERPUD2
Genes (77): ACAT1, ALDH5A1, ANXA7, AOC1, BCL10, BRSK2, C1GALT1C1, C1QL1, CA9, CGREF1, CHRD, CLEC4M, COLGALT1, COMMD7, COX7A2L, CRADD, CSMD2, CTHRC1, DEFB110, DNAJB14, DNPH1, DPYSL3, DSC2, DYNLL2, EXTL2, FCGR3A, FH, FKBP1B, GPD1, GPN1, GSTP1, HAGH, HEXIM2, HNRNPH1, IFNAR1, IGFBP6, IL21, IL7, KIN, KITLG, KRT20, LDLRAP1, LILRB2, MAP1LC3B, MIF, MUSK, NMRAL1, NRXN3, NUDCD3, NUDT1, PCOLCE, PGM1, PIANP, PLXNA4, PPIE, PPP3R1, PRND, QPCT, RBP1, RSPO4, SDF2, SERPINA11, SIGLEC12, SLC16A3, SNAP25, SPINT3, ST6GALNAC6, STX2, TCN1, TGFB2, TIMP1, TIMP4, TMED10, TRIO, UAP1, UBB, YBX2

Column: 5566180.f1.pdf-95-GFER
Genes (77): ACP6, ADAMTS5, AKR1C3, ALDH2, ALDH3B1, ALPG, ARFIP2, ASCC1, C1orf198, CHIT1, COL28A1, COLEC11, CPLX2, CSGALNACT2, DCTN2, DKK1, DLK2, DNAJC30, DPP7, DSG2, DSG3, ECM1, F10, FGF19, FMOD, GABARAPL2, GKN2, GRHPR, GUCA1A, HDHD3, IL12B, INPP5B, KCNAB2, KIAA1549L, KIF3A, KLK14, LGR4, LMAN2, LOXL3, LRRTM2, LYPLAL1, MFNG, MSR1, MTHFSD, MXRA7, OAF, OMD, PDGFRL, PDLIM1, PEAR1, PI3, POSTN, PPIH, PRR16, PTGR1, RAB1A, RAB31, RECQL, RGMB, RIDA, S100A14, SCARF1, SCGN, SCUBE1, SELL, SEMA4C, SLITRK5, SLITRK6, SNX8, ST8SIA6, TBC1D5, TCN2, TMEM230, TYRO3, ULK3, ZFAND1, ZG16B

Column: 5566180.f1.pdf-96-APOC1
Genes (77): ADH1B, ALKBH3, APOA1, C1S, CBL, CBLIF, CCL23, CFI, CHAD, CHST11, COL6A1, COX6C, CRHBP, CSRP2, CTSF, DBI, DBNL, DCTD, DDT, DLK1, ENOX2, EVL, F2, FBP2, FKBP7, FOXO3, GMDS, GRAP, H6PD, HIBCH, HINT1, HMOX1, IL19, KPNA2, LEPR, LILRB1, LRP8, LYVE1, MAGEA10, MANSC1, MBD1, MFGE8, MLF1, MMP1, MXRA8, NME2, NMI, NMT2, NRBP1, NRXN1, NT5DC3, PCSK1, PCSK7, PCYOX1L, PDGFD, PKLR, PPARGC1A, PROK2, PRPSAP1, PSG5, RAD23B, RASA1, RGS19, RPN1, SERPINB13, SERPINF2, SIGLEC5, SIGLEC7, SLAMF8, SPP1, STAMBP, TES, THBS3, TMEM70, TTN, TXNDC12, VPS26A

Column: 5566180.f1.pdf-97-PAPS1
Genes (42): ARSK, ASB9, ATF6, BDH2, BLVRB, BTNL8, CD46, CNTN1, DECR1, DEPP1, DERL1, DHX8, DUT, FADD, FCRL1, FGF23, FJX1, GDF5, GNPNAT1, IDI2, IDUA, IL36A, LYPD3, MANEA, MCL1, MFAP4, MYOC, NAIF1, NETO1, NPTXR, PGLYRP2, PPID, PTN, RAB21, RIPK2, RRM1, SMOC2, SOST, SVIP, THBS4, TNFRSF21, UNC5B

Column: 5566180.f1.pdf-97-PAPSS1
Genes (77): A4GALT, ACOT13, APOA5, ARSK, ASB9, ATF6, BDH2, BLVRB, BMP6, BTNL8, CCL16, CD46, CNTN1, CSF1R, CST2, DCLK1, DECR1, DEFB1, DEPP1, DERL1, DHX8, DUT, EDN3, EPHB6, F5, FADD, FCRL1, FGF23, FGG, FJX1, GABARAP, GDF5, GHRL, GNPNAT1, GSN, HADH, HEXB, IDI2, IDUA, IL10RB, IL1R1, IL36A, ILK, KIAA2013, LYPD3, MANEA, MCL1, MFAP4, MYOC, NAIF1, NETO1, NPTXR, PGLYRP2, PIK3CG, PPID, PPY, PRCP, PROS1, PTN, RAB21, REXO2, RIPK2, RNASE1, RRM1, SH3BP2, SMOC2, SNRPB2, SOST, SVIP, TAX1BP3, TFRC, THBS4, TNFRSF21, UBASH3B, UMOD, UNC5B, USP25

Column: 5566180.f1.pdf-98-IL1RL2
Genes (77): ADH5, ADM2, ADPRS, ANG, APOL1, ASL, ASPH, ASPRV1, AZGP1, C1orf226, CAPN2, CCN5, CDHR5, CHST12, CLEC4C, COL10A1, CPN2, CSAG1, CSRP1, CXCL10, CYRIB, DEF6, DHX58, DMKN, EDAR, ENPEP, ERP44, EXOSC8, F7, GEM, HAVCR2, HHIP, ICAM5, IL22RA2, ING4, IRAK4, ITGB7, ITIH2, JTB, JUND, KLKB1, LGALS9, LILRA4, MSR1, MTHFD1, NAT14, NDE1, NDRG3, NOTCH1, NPTX1, NTS, NUDT9, PDCD1LG2, PDIA5, PHEX, PPIL1, PPP1R14A, PTPRS, RSPO3, SAA1, SAR1A, SCG3, SELENOW, SEMA3G, SERPINA12, SERPIND1, SIRT3, TFRC, THSD1, TMEM132D, TMEM9, TNFSF15, TP53I3, TXNL4B, UBE2C, VWA2, WBP2

Column: 5566180.f1.pdf-99-TMEFF1
Genes (76): ALB, AMBP, ANXA2, ARHGAP1, ATP13A1, BMP7, BPIFA2, CACYBP, CADM1, CCNH, CD72, CENPV, CES1, CLEC4G, CLGN, CLPS, CNTNAP2, CPB2, CRYGD, CTSD, DARS2, DDR2, DEFA5, DNAJA4, DPY30, EFNA3, EGLN1, EIF1AD, EVA1C, EXOSC3, FIBP, FOXJ2, FOXM1, GLRX3, GMPR2, GP5, GP6, GREM1, GUK1, HBEGF, HDHD2, HPX, HRG, IL20RB, IL33R, ITIH1, KIR2DL4, KLK8, MAP1LC3A, MB, METAP1, MICA, MLN, NAGPA, PAK6, PCDHGB1, PLAUR, POGLUT3, PRSS8, PTHLH, QSOX2, RBP7, REG3A, REN, RET, RIGI, SIGLEC6, SMNDC1, SYK, TIMD4, TNC, TNFRSF10D, TNFRSF17, UNC5B, VOPP1, YWHAB

Column: 5566180.f1.pdf-100-SEMA6B
Genes (77): AGO1, ANTXR2, ARTN, B3GNT8, BCAT2, BTNL9, CCL28, CCL5, CCM2, CCN3, CD58, CDCP1, CHGA, CKMT1A, COL9A1, CRISPLD2, CSRP3, CST7, CXCL6, DLL1, EGFL6, EIF2B1, ENTPD5, EPHA1, EPHA7, FASN, GLIPR1, GPC3, GPC6, HAAO, HGF, HOMER1, HOMER2, HS6ST2, IL17RA, ISLR2, ITPRIPL1, KLB, LEFTY2, LEP, LILRB5, LRIG1, LRP11, LY75, LYZ, MAPK8, MARK3, MDK, MPST, MRC1, MSMP, MTHFS, MYBPC1, NEK7, PCOLCE2, PDCD6, PDCD6IP, PPARA, PRSS1, PSG4, PTPRD, SAA2, SARS2, SEMA4A, SHH, SLAMF6, SLAMF7, SPATA20, ST8SIA4, SUMO3, SVEP1, TEK, TNR, TREM2, UROS, VBP1, WIF1

Column: 5566180.f1.pdf-101-ITGA2
Genes (77): AGFG1, AK1, ALDOB, APEX1, ARF4, ARG1, ARSB, B4GALT7, BPIFB1, C1QTNF3, C5orf63, CCL17, CCL24, CD209, CEACAM8, CKS1B, COL2A1, CPB1, CRAT, CRELD1, CRISP2, DDOST, DLX4, DNER, ENG, ENO3, ENTPD6, ESM1, FAM171B, FAM174A, FBP1, FTCD, GLCE, GLIPR2, GPNMB, GRN, HDGFL3, HEXIM1, HTATIP2, IFIT3, KCNE5, KLK10, KYNU, LILRA3, LILRA6, LY9, MAN1A2, MAX, MMAB, MMP2, MYL7, NAGK, NEO1, NR1D1, PECR, PENK, PLA2G7, PRL, PRXL2A, PSAT1, PSMA7, PTPN4, RNPEP, ROR2, RPE, SCO2, SERPINB5, SORCS1, SPA17, SPINK2, SULT4A1, TAPBP, TCL1A, TCP11, TOX3, UNC5D, VTN

Column: 5566180.f1.pdf-102-SEPSECS
Genes (77): ADAM11, ADH4, ADSS1, AKR7A3, APCS, APOC3, APP, ARPC1B, ASAP2, BUB1, C1R, C3, CCL11, CCL7, CFHR1, CHKB, CLEC11A, CLIC5, COL6A2, CPM, DTD1, EMILIN3, EPB41L1, FLRT2, FOXG1, GCKR, GGPS1, GHRL, GMPR, GPNMB, HS3ST3B1, HS3ST4, IGLL1, IL17RD, IL27RA, IL6ST, KPNA6, KYAT3, LANCL1, LHB, LILRA2, LTB4R, MARCKSL1, MBL2, MET, MRPL33, MTHFD2, NCAM2, NET1, NOTUM, NRP2, NTF3, NUDT12, NUDT5, OSMR, PCDHAC1, POLE3, PRDX1, PYY, RAB6B, REG3G, RPIA, SAXO6, SECTM1, SEMA7A, SERPINC1, SIGLEC14, SLITRK1, SLITRK4, SMOC1, STARD5, TBCA, THPO, TMEM132C, TNFRSF19, TSTD1, TTL

Column: 5566180.f1.pdf-103-DSCAM_1
Genes (76): AAGAB, ABRAXAS2, ACBD7, ACVRL1, ADA2, AKR1A1, ANGPTL1, ANGPTL3, APOL3, ARG2, B4GALT2, BET1L, CAPZA1, CD274, CD3E, CD5, CFHR4, CLSTN1, COMMD9, CPA4, CPT1B, CRLF1, DCTPP1, DEFB4A, FAS, FKBP4, FREY1, FUT8, GLTPD2, GPX7, GREM2, H1-10, HNF4A, HP, JAG1, KIR2DL3, LAMTOR2, LGMN, LRRTM4, MANSC4, MMP8, MRC2, MTRF1L, NDST1, NELL2, NNMT, NQO1, PCDHA4, PCDHGA1, PDK1, PDRG1, PEBP1, PGLS, PKDCC, PKP2, PMEL, PXDN, RAB3D, RPS27A, SEMA5A, SERPINA3, SEZ6L, SIRPG, SMAP1, SST, SWAP70, SYK, TLE5, TMPRSS6, TNFRSF1B, TNFSF13B, TPST1, TRDMT1, TREM1, UGT1A1, VWC2

Column: 5566180.f1.pdf-104-AMY2B
Genes (77): ABLIM3, ACP1, ADPGK, APOM, BIN1, BPHL, BPNT1, BRICD5, C1QTNF5, CALCB, CCS, CD160, CFB, CHRDL2, CNDP1, CREBBP, CST1, DTX3L, EGFLAM, EIF2S1, EMC4, F10, FASLG, FCMR, FCN3, FLT4, FRZB, GALNT16, GBP1, GOLM1, GOT1, HP, HS3ST3A1, IGSF8, IL2RA, ITPA, KIR2DL5A, KIT, LCN2, LGALS4, LHCGR, LRRC32, LZIC, MAPRE2, MIA, MRPL58, MTX2, NCF1, NME4, NPTN, NTRK3, OLR1, PACSIN1, PAPPA, PARP1, PIR, PLAAT2, PNLIP, POGLUT1, POLM, PTEN, PYGL, RAD51D, RARRES2, S100A7, SDF2L1, SELP, SEMA3C, SERPINA10, SERPINA5, SNX4, STOML2, STXBP6, TREML2, TRIL, UGDH, UGT1A6

Column: 5566180.f1.pdf-105-STAR_1
Genes (77): ADAM22, ADH1A, ADH6, AGRN, AKR1B1, AMIGO2, APOA2, APOA4, ARHGAP25, ARL3, ATF6B, ATOX1, ATP1B2, BAGE3, BCL2A1, BMP4, BTN3A3, C1QTNF9, C1orf210, CBLN4, CD36, COCH, COL6A3, DCTN6, DGKB, DKKL1, DLG3, DNAJC10, EGF, EPO, FCRL4, FGF2, FLT1, GAA, GALP, GRB2, HAVCR1, HNRNPAB, ICAM4, IFNLR1, IL3RA, INHBC, KISS1, LRP12, MATN4, MDGA2, NAXE, NCAN, NOTCH3, NRAS, OLFML3, PDXK, PFDN5, PGD, PNKP, PNP, POGLUT2, PPCS, PPP2R5A, PRSS22, RBL2, RIPK2, ROBO2, SCGB3A1, SDCBP2, SELENOM, SERPINA1, SIGLEC9, SLC30A5, SNUPN, SPOCK3, SSB, THG1L, TINAGL1, TPP1, TPSAB1, WNT5A

Column: 5566180.f1.pdf-106-CNMD
Genes (77): ABO, ACAT2, ACE, ACTN2, ADAMTSL1, ALCAM, ARL11, B4GALT6, C1RL, C8G, CA3, CASS4, CAST, CCL3, CD48, CD55, CD7, CEL, CNN1, DAP, DRGX, DUSP28, DYNLRB1, ECHS1, FABP1, FER, FGFR3, FIS1, GAS6, GFRA1, GLRX2, GRID2, IGF2R, ITPKA, KLK13, LAYN, LBP, LEAP2, LGALS3, LMAN2, MAN2B2, MAPK13, MATN3, MGAT4C, MPPED2, MYG1, NAAA, NMB, NPL, NPW, NRP1, NRXN3, PAICS, PARVA, PCDH10, PGP, PKM, PRKCSH, PSMB9, PTPN9, SDSL, SERPINA4, SERPING1, SGK3, SH3BGRL2, SHANK3, SUN5, TGM2, TIMP3, TLL1, TOR1AIP1, UROD, UST, VWF, WNK3, XPNPEP1, XRCC4

Column: 5566180.f1.pdf-107-GC
Genes (77): ALAD, ALDH1A1, ANGPT1, ANGPTL1, ANXA5, ART3, B3GNT2, B4GALT1, BAG2, BPI, CBLN1, CCL8, CD200R1, CEMIP2, CFHR5, CLEC1B, CMBL, CNTN4, COL13A1, COL6A3, COLEC12, CSF2RB, CST5, CTSV, CYB5R2, DAPK1, DCXR, ELANE, ENPP6, ERCC1, ESS2, F13B, FABP3, FAM163B, FCGR2B, GABBR2, GNRH2, GPC5, GZMB, HAPLN1, HNRNPDL, IL5RA, KLK11, LAG3, LAP3, LRP4, MAGEA8, MZB1, NLGN1, NPPB, OLFM1, OVCA2, PCBD2, PCDHGA10, PDGFRB, PLXND1, PMM2, PPA1, PSAP, PSMD9, RALB, RAP1GDS1, RCN1, SCIN, SHMT1, SMPDL3A, SPARCL1, STX1A, TALDO1, TBCB, TCN2, TNFSF14, TPSB2, UBE2N, USP8, VIM, ZYX

Column: 5566180.f1.pdf-108-CXCL5
Genes (77): ABHD10, ADH7, AKR1D1, ALDH6A1, ALOX15B, AMY1A, ARHGAP45, B3GLCT, C1QC, C6orf58, CCDC126, CCN4, CD200, CD5L, CD8A, CST4, CTRB1, DKK4, DLL4, DOC2B, DYNLT3, EHD4, FAHD1, FGFBP3, FGFR2, FLRT3, GAS1, GHR, GSS, HS6ST1, HYAL1, IFNL3, IGDCC4, ISG15, LAMC2, LRRC15, LRRN1, MATN2, MMP16, NAGLU, NBL1, NEGR1, NELL1, NTN1, NUCB1, PCDH10, PCLAF, PLD3, PLG, POLD4, PZP, RAB22A, RELT, RHOC, RNASE6, RRM2, SAT2, SCARA5, SCP2D1, SEPTIN11, SIGIRR, SPART, SPHK1, SPINK6, SPINT1, SPINT2, ST3GAL6, SULT1A3, TGM3, TIMP2, TLR3, TNFAIP6, TNFSF8, UBXN2B, VEGFD, VNN2, VPS25

Column: 5566180.f1.pdf-109-AGR3_1
Genes (76): ACBD6, ADH1C, AIF1L, ALDH3A1, ANXA2, APOBEC3G, ARB2A, ARSA, BMPER, CACNB4, CCL18, CCL19, CDKN1B, CELA1, CLEC3B, COL1A1, COL20A1, COL3A1, DAG1, DECR2, DHFR, DLK1, DNAJB9, FHIT, GNMT, GNPDA1, GSTZ1, GUSB, IL1R2, IL1RN, IL2RB, INHBC, KIRREL2, L1CAM, LDHB, LGR5, LRP10, LRP11, MESD, MGAT2, MMP12, MRE11, MVD, NID1, PATE4, PDGFRA, PELO, PLAT, PLAU, PLEKHA7, PPIC, PPT1, PRKCB, PSAPL1, QPCTL, RNASE4, SAA4, SEMG1, SERPINB1, SERPINB4, SFRP1, SH3GLB2, SMTN, TBPL1, TDO2, TG, TMEM106B, TMEM132B, TOR1AIP1, TP53, TPPP2, VASN, VEGFA, VIT, WFIKKN2, XDH

Column: 5566180.f1.pdf-110-PARK7_1
Genes (77): ACOT8, AFM, AIFM1, ANGPT2, ANOS1, AP2A2, AXIN2, BCAN, BPNT2, BTC, C5, C5orf46, CASP3, CCL14, CCL22, CD109, CDH7, CFHR2, CILP2, CLPSL1, CPOX, CR1, CRYZ, CTSB, CX3CL1, CXCL16, CYTL1, DEFB113, DNAJB6, EPHB1, ERLEC1, FAS, FGR, GSTM4, H3C1, HABP4, HTN3, ICOSLG, IGF1, IL1RAP, KL, LANCL2, LILRB3, LRRC4B, LTF, MAP4K1, MGP, MYOM2, NAPG, NCAM1, NCR1, NFKB1, NRG1, PCSK9, PDHX, PGK2, PLXNA1, PLXNB2, PSG3, PTGDS, RELL2, RMDN1, RPS6KB1, RTP4, SOCS3, SOD3, STX8, SULT2A1, SYT8, TAGLN2, TCEA2, TMX3, TNNI2, TXNDC15, UNC5C, VSIR, WWOX

Column: 5566180.f1.pdf-111-GP1BA_1
Genes (77): ADAM32, AMH, ARID1A, ASRGL1, CA1, CACNA2D3, CD14, CD177, CD300A, CDNF, CELA2A, CHI3L1, CLN5, CNRIP1, COMP, CPNE1, CRIP1, CRP, CTRB2, CTSO, CTSZ, CYB5A, CYB5D2, DDAH1, DKK3, DPEP2, EBAG9, EFNB2, ESAM, ESD, F11, FABP2, FAF2, FTL, GFRAL, GLUL, GXYLT1, HERC5, HS6ST3, HTRA1, IL16, ITCH, JPT1, KLK7, METTL24, NFASC, NTN4, OLA1, PARP1, PCSK2, PDE4A, PEF1, PHGDH, PLCG2, POLI, PROC, PSMB4, PTGES2, PTGR3, RAB26, RALA, ROBO1, RPS7, SEMA4B, SEMA6A, SLAMF1, SLIT2, SNAP29, SPATA9, TBCE, THBS2, TLN2, TMEM106A, TNFAIP3, TSG101, WFIKKN1, YBX1

Column: 5566180.f1.pdf-112-ASAH2_1
Genes (76): A1BG, ADGRE2, AGRP, ATAD1, BAG5, BOLA1, C14orf93, CA6, CBR3, CCL15, CD248, CDH11, CDKN2D, CETN3, CLSTN2, CNTFR, CNTN5, COL11A2, COL18A1, CTSE, CYB5R3, EEF2K, ERBB3, ETS2, FAP, FBLN5, FKBP14, FN1, FOLR1, GDI2, HPGDS, HSF1, ICAM5, IDH1, IDO1, IGFLR1, INSR, KNG1, KRT5, LARGE1, LIFR, LILRB4, LSAMP, MAPK12, MCF2L, MFAP2, MINPP1, MUC16, NCF2, NEFL, NRCAM, PILRA, PLA2G2A, PLCG1, PLEKHA1, PLOD2, PMVK, PRSS27, RBP4, RBP5, REG1A, REG1B, SCUBE3, SELE, SPON2, ST3GAL1, STAT6, TFF2, TMEM190, TTC9B, UBE2F, UCMA, USP15, VPS29, VSIR, VTI1A

Column: 5566180.f1.pdf-113-PRSS3
Genes (77): AASDHPPT, ADAM19, AHSG, ALDOC, ANXA1, AP1G2, APLP2, ARRB1, B2M, BCAM, BGN, BOLA3, BPGM, C2, CA10, CA11, CCL21, CHMP2B, CLEC2A, CLIC2, CP, CTNNB1, CTSH, DNAJB1, ELMO1, ENGASE, FUT5, GFRA2, GPCPD1, GPT, H2BC26, HAMP, HAPLN4, HGD, HSPA13, IHH, IL15RA, IL18R1, IL26, ITIH3, KDR, LGALSL, LUM, MAPK9, MAPKAPK5, MEMO1, MST1, NAP1L4, NHEJ1, NT5C, NT5C3B, NXPH2, PAM, PLTP, PLXDC1, PRDX3, PSMB1, RFK, RGS18, ROR1, SELPLG, SERPINA7, SH2D1B, SIGLEC5, SLC6A16, SMIM9, SMPD1, SRI, TFF3, TGFBI, TLR2, TREML1, UXS1, VEGFC, VWA1, WFDC1, ZPBP2
